Source: Rummagene, which extracts columns of genes from supplementary tables. Genes are given as human symbols even where the study used another organism, and not in the table's order.

Genes (28): ADRA2A ADRB2 CALCRL CHRNB1 CHRNB2 CHRNB3 CHRNB4 CHRND CHRNE HTR1D HTR2A HTR2B HTR2C HTR3A HTR3B HTR3C HTR3E HTR4 HTR5A HTR7 NPY1R NPY2R RAMP1 TACR1 TACR2 TACR3 VIPR1 VIPR2
Column: 10238_2024_1352_MOESM6_ESM.xlsx-Table_S1-Table_S1_NTRs_Log2CPM_per_cell; 10238_2024_1352_MOESM6_ESM.xlsx-Table_S2-Table_S2_NTRs_Log2CPM_average

Genes (36): BST2 CCL13 CCL2 CCL3 CCL5 CCL8 CXCL11 CXCL12 CXCL14 CXCL8 CXCL9 IFI27 IFIT2 IFNG IL12A IL15 IL17D IL1B IL2 IL23A IL33 IL34 IL4 IL6 MMP1 MMP11 MMP13 MMP14 MMP16 OAS1 STAT1 TNF TNFSF11 VEGFA VEGFB VEGFC
Column: 10238_2024_1352_MOESM6_ESM.xlsx-Table_S3-Table_S3_Effectors_Log2CPM_per_cell; 10238_2024_1352_MOESM6_ESM.xlsx-Table_S4-Table_S4_Effectors_Log2CPM_average

Paper: PMC11045650
